Paper: PMC6445947
Source: Rummagene, which extracts columns of genes from supplementary tables. Genes are given as human symbols even where the study used another organism, and not in the table's order.

Column: fncel-13-00116.nxml--Mediator
Caption: activate intracellular signaling to release growth factors, cytokines, and chemokines that regulate pain states (**Table 2**)  Regulation of cytokines, chemokines, and growth factors in Schwann cells in neuropathic painTNF-αIL-1IL-6IL-10EpoCOX2MCP-1BDNFATP
Genes (7): ATP8A2 BDNF CCL2 IL10 IL1B IL6 MT-CO2
